Source: Rummagene, which extracts columns of genes from supplementary tables. Genes are given as human symbols even where the study used another organism, and not in the table's order.

Genes (55): SYTL2, LSM4, SHISA4, TEX10, SLC35D4, ARHGEF26, RBM6, TIPIN, HINFP, COG4, SEMA4D, GALNT4, SEMA3F, ENTPD6, SLC39A8, KLHL24, TDRD9, EXOSC6, MTCH2, SNAPC1, UBN1, RTN4, HMBS, DHRS7B, NR1H3, POFUT2, ARL14EP, PCSK1, ACP2, ZFYVE21, MPV17L2, PI4K2B, MDFIC, PSD2, STK24, AMT, CCDC171, EXOC4, PRDM4, SLC5A11, LYRM2, PPP1R13B, OPA3, BLTP3A, YJEFN3, PYGB, TSPAN4, SERPINC1, PWP1, TTLL6, MAP6D1, ANTXR2, PIK3C3, SLC39A13, POC1B
Column: 41467_2024_45655_MOESM4_ESM.xlsx-SData_12-Unnamed_2

Genes (29): LUZP1, ARL14EP, SNRPD2, MDFIC, SLC5A11, HAPLN4, GABRB3, RP1L1, TIPIN, C1QTNF4, MFAP3, PTPRJ, COG4, RBM6, ARHGDIG, MST1R, SDCCAG8, ATP8B3, URM1, RNF123, GALNT4, SYPL2, SERPINC1, PRDM4, BLTP3A, GRK4, RPLP2, AMT, EXOC4
Column: 41467_2024_45655_MOESM4_ESM.xlsx-SData_13-Unnamed_2

Paper: PMC10869347
